Paper: PMC8195283
Gene lists read by software from the paper's tables and supplementary files (Rummagene). Names were converted to human gene symbols, whatever the organism studied; row order is not kept.

Column: Table_4.docx-0-gene
Caption: We chose AC099850.3, which had the most coexpression results ( **Supplementary Table 4**)  The lncRNA coexpression results  Click here for additional data file
Genes (140): KIF11 NEK2 CA5A KIF20A TCF19 ANLN CDT1 BUB1 TRIP13 CDC7 CEP55 BIRC5 UHRF1 MKI67 WDR76 MCM2 ASF1B RRM2 MCM6 MAD2L1 PNPLA7 CDCA8 PLK1 CDC25C SHCBP1 TPX2 CKAP2L TROAP TK1 SLC6A13 TTC36 FEN1 FANCI SAPCD2 KIFC1 HMMR EXO1 FANCE MELK PRR11 DEPDC1 CDKN3 CHAF1B CCNB2 CCNA2 IQGAP3 CENPU CDCA4 ACY1 CCNF NCAPG GINS1 ATAD2 ITIH4 NUSAP1 PAQR4 TOP2A SPC25 CDCA7 RBP7 CCNB1 OIP5 PBK HJURP CENPM KIF23 PRC1 GSTZ1 UBE2C KIF4A SKA1 RAD51AP1 PTTG1 CKAP2 CDCA3 DTL NCAPH TRAIP MEX3A ARHGAP11A MCM10 KIF18B NDC80 PYURF RAD54L CENPQ DNASE1L3 CDCA5 CDC20 CHML CENPA CDK1 ORC1 F2RL3 RAD51 CCL14 MYBL2 E2F8 PDE2A DLGAP5 CDC45 APOC4 STIMATE TTK SGO1 CENPW CENPH SKA3 RNASEH2A MSH2 RACGAP1 ASPM CDC6 AURKB CDC25A NUF2 GTSE1 SACK1D RDH5 CHAF1A KIF2C RMI2 ZBTB12 E2F1 ZWINT FAM111B FOXM1 UBE2T ORC6 DEPDC1B BUB1B SMC2 KIF15 CHEK1 TEDC2 ECT2 HROB RHNO1 CENPF AURKA
